Paper: PMC11464119 (part 3 of 3)
Gene lists read by software from the paper's tables and supplementary files (Rummagene). Names were converted to human gene symbols, whatever the organism studied; row order is not kept.

Column: ACEL-23-e14264-s001.xlsx-Table_S7-Unnamed_3
Genes (1640): AAR2, ABCB10, ABCF1, ABI3BP, ABL1, ACAN, ACAT1, ACBD3, ACKR3, ACO2, ACOT1, ACP1, ACSL3, ACTA1, ACTG2, ACTN1, ACTN2, ACTR8, ACVR1, ADAM19, ADAM22, ADAM33, ADAMTS12, ADAMTS15, ADAMTS9, ADCY9, ADGRA3, ADGRG2, ADGRG7, ADIRF, ADK, ADNP, ADORA2A, AFAP1, AGAP1, AGO1, AGPS, AIF1L, AK4, AK9, AKAP1, AKAP11, AKAP6, ALAS1, ALDH9A1, ALKBH5, ALMS1, ALX4, AMBP, AMBRA1, AMFR, AMOTL1, AMPD2, AMPH, ANGPTL1, ANKH, ANKRD17, ANKRD27, ANKRD40, ANKRD46, ANKRD50, ANO6, ANP32A, ANXA4, AOAH, AP2M1, AP3B1, APC, APLN, APLP1, APLP2, APOB, APOBEC3B, APOC2, APPL1, ARB2A, ARF4, ARHGAP35, ARHGAP5, ARHGEF12, ARHGEF7, ARID1A, ARID1B, ARL14EP, ARL4D, ARL8B, ARMCX3, ARMCX6, ARMH3, ARNT2, ARPP19, ASB10, ASB2, ASB7, ASB8, ASH1L, ASH2L, ASNS, ASNSD1, ASPM, ASTN1, ASXL2, ATE1, ATG5, ATL1, ATL2, ATP1A2, ATP2A2, ATP2B4, ATP2C1, ATP5F1A, ATP5F1C, ATP5PF, ATP6AP1, ATP6V0D2, ATP6V1E1, ATP6V1H, ATPAF1, ATRX, ATXN1, ATXN1L, AURKA, AVP, AVPI1, AVPR1A, AXL, B3GALNT2, B3GALT5, B3GLCT, BABAM2, BAG2, BASP1, BAZ1B, BBX, BCAS2, BCHE, BCL2L13, BCL7A, BCL9, BCOR, BCORL1, BECN1, BHLHE40, BICD2, BICRAL, BIRC5, BKGD, BLTP3A, BLTP3B, BMERB1, BMPR1A, BORCS5, BPI, BPNT2, BPTF, BRAP, BRD1, BRD10, BRD3, BRF2, BRPF3, BTBD10, BTBD3, BTBD7, BTN2A1, BUB1, BUB1B, C11orf96, C2orf69, C3orf70, C5orf24, C6orf89, C7orf25, C8orf88, CAB39, CACNA1S, CACNA2D3, CADM1, CALCA, CALM3, CALU, CAMK2G, CAMK2N2, CAMKMT, CAMSAP1, CAND2, CAPG, CAPRIN1, CAPZA2, CAPZB, CARM1, CASC3, CASK, CASQ2, CASTOR2, CATSPER1, CATSPERB, CBL, CBLIF, CBLL1, CBX4, CC2D2B, CCDC169, CCDC197, CCDC6, CCDC90B, CCDC91, CCNB2, CCSER2, CD164, CD180, CD47, CD68, CD82, CD86, CDADC1, CDC14B, CDC20, CDC23, CDC42BPB, CDC50A, CDC5L, CDC73, CDCP1, CDIP1, CDK14, CDK15, CDK18, CDK6, CDKN1B, CDKN2AIP, CDT1, CDYL, CEL, CELA2B, CELA3B, CENPA, CENPF, CEP104, CEP55, CERS2, CFAP61, CFAP97, CFL2, CHCHD3, CHEK1, CHERP, CHMP1B, CHMP3, CHN1, CHRAC1, CHRDL2, CHST3, CHST6, CHURC1, CIPC, CKAP4, CKAP5, CLIP1, CLSPN, CLSTN1, CLTC, CLUH, CMKLR1, CNIH1, CNN1, CNOT1, CNOT4, CNTN4, CNTN6, COA8, COG5, COL15A1, COL4A1, COL4A2, COL5A1, COL5A2, COL8A1, COL8A2, COPS2, COPS3, COPS5, CORO1C, COXFA4L3, CPAMD8, CPED1, CPNE1, CPNE3, CPNE4, CPNE6, CPPED1, CPQ, CPXM2, CRB1, CRB3, CRBN, CREBBP, CRIPT, CRKL, CRTC3, CRYGN, CSDE1, CSNK2A1, CSRP1, CST6, CTCF, CTDSP2, CTF1, CTNND2, CTRB1, CTRB2, CTRC, CTSS, CTSZ, CUL1, CUL2, CUL3, CUX1, CXCL16, CXCL8, CYFIP1, CYP2S1, CYP4F3, CYP51A1, DAAM1, DAAM2, DACT3, DAND5, DBNDD1, DCAF10, DCAF5, DCAF6, DCAF7, DCLRE1B, DCP1A, DCP1B, DCTN4, DDB1, DDOST, DDR2, DEDD, DENND1A, DENND4A, DENND5A, DENND5B, DEPDC1, DHRS7, DHX40, DHX8, DIP2C, DIPK2A, DIS3L, DLD, DLG1, DLG5, DLGAP5, DMD, DMXL1, DNAAF8, DNAAF9, DNAJC13, DNAJC15, DNAJC21, DNASE2B, DNTTIP1, DOCK1, DOCK11, DOCK7, DPF2, DPF3, DPYSL3, DRG1, DSTYK, DTWD2, DUOXA2, DUSP16, DUSP3, DUSP8, DYM, DYNC1H1, DYNC1I2, DYNC1LI1, DYNC1LI2, E2F6, ECPAS, EDA, EDIL3, EDN2, EFCAB14, EFR3A, EGFR, EHD3, EIF2D, EIF2S3, EIF3A, EIF3J, EIF3L, EIF4B, EIF4G2, EIF4H, EIF5, ELAVL1, ELP3, ELP4, EMC2, EML2, EML5, EMX2, ENOX2, ENSA, ENTPD1, EP300, EPAS1, EPC2, EPHB6, EPM2A, EPPK1, ERAP2, ERBIN, ERC1, ERGIC2, ERO1A, ERP44, ESCO1, ESCO2, ESD, ESPL1, ESS2, ETV1, ETV3, EXO1, EXOC4, EXOC7, F2RL1, FABP3, FAF1, FAHD1, FAM110B, FAM111B, FAM117A, FAM120A, FAM13B, FAM168B, FAM181A, FAM184A, FAM193A, FAM20B, FAM20C, FAM220A, FAM234A, FAM3B, FAM43B, FAM53C, FAP, FASTKD2, FASTKD5, FAT1, FAXC, FBH1, FBP2, FBXL17, FBXL22, FBXL4, FBXL5, FBXL7, FBXO16, FBXO21, FBXO30, FBXO34, FBXO38, FBXO8, FBXW11, FBXW5, FCGR1A, FDFT1, FDX1, FERMT2, FGB, FGF1, FGFR2, FGL1, FHAD1, FHL3, FIG4, FILIP1, FILIP1L, FLNC, FN1, FN3K, FNDC9, FOXC1, FOXC2, FOXJ2, FOXK2, FOXN3, FOXO4, FRS2, FSTL1, FTO, FXR1, FYCO1, FZD3, G3BP2, GALNT14, GALNT16, GAPDH, GARIN5A, GARNL3, GATM, GCNT4, GDE1, GHITM, GID4, GJA4, GKAP1, GKN2, GLP1R, GLRX5, GLT1D1, GMPS, GNA12, GNA13, GNA15, GNAI3, GNAL, GNB5, GNG12, GNPAT, GNS, GOLGA4, GOLPH3, GOSR1, GPER1, GPHN, GPR161, GPR183, GPR20, GPRC5A, GPX8, GRB2, GRIA3, GRK5, GRSF1, GRTP1, GSK3A, GTF2H1, GTF2IRD2, GTPBP8, GTSF1, GYG1, GZF1, H2AC11, H2AC7, H2AZ2, H2BC12, H2BC18, H2BC21, H2BC4, H3C10, H3C6, H4C5, H4C8, HABP2, HADHA, HADHB, HAGH, HAPSTR1, HAVCR2, HBP1, HBS1L, HDAC2, HDIP1, HEATR5A, HEATR6, HECTD1, HES1, HEXIM1, HEY2, HIBADH, HINT3, HIPK1, HJURP, HK2, HMGB3, HMGN4, HNRNPC, HNRNPH2, HNRNPUL1, HOMER2, HOXA10, HOXA7, HOXA9, HOXC10, HPS3, HRH1, HSDL1, HSPG2, HTATSF1, HTR2A, HTRA1, HUWE1, HYAL3, IARS2, ICE1, ID1, IDE, IDH2, IFFO2, IFT54, IGDCC4, IGSF3, IGSF8, IKBIP, IL17RB, IL1RAP, IL1RN, IL31RA, ILRUN, INKA2, INO80, INSC, IPO7, IPO8, IQGAP1, IQGAP3, IRF2, IRF2BP1, IRS1, ISCA1, ISG20L2, ISOC1, ITGAV, ITGB6, ITGBL1, ITPK1, ITPR1, JADE3, JAK1, JAZF1, JMY, JPH1, JPH2, KANK1, KANK2, KARS1, KAT6B, KAT7, KATNAL1, KBTBD13, KBTBD4, KCMF1, KCNE2, KCNE4, KCNE5, KCNJ11, KCNJ6, KCNK17, KCNK3, KCNK9, KCNMA1, KCNMB1, KCNQ4, KCTD21, KDM3B, KDM4C, KHDRBS3, KIAA1143, KIAA1191, KIDINS220, KIF14, KIF15, KIF16B, KIF18B, KIF1B, KIF20A, KIF2A, KIF2C, KIF5B, KIF5C, KIFAP3, KIFC1, KIRREL1, KLF11, KLF12, KLHL13, KLHL15, KLHL20, KLHL23, KLHL26, KLHL27, KLHL38, KLHL7, KLHL8, KLK1, KMT2C, KMT2E, KNL1, KPNA3, KPNA4, LAMC1, LAMC3, LATS1, LDAF1, LDOC1, LEFTY2, LGALS3BP, LGI1, LGI3, LGR4, LHFPL2, LILRA4, LIMCH1, LIMS1, LIN9, LITAF, LMBR1, LMO4, LMOD1, LONRF3, LOXL2, LRCH1, LRIG1, LRP1, LRP12, LRPPRC, LRRC20, LRRC28, LRRC3, LURAP1, LUZP2, LYPD3, LYZ, LZIC, MAB21L3, MACF1, MACROD2, MACROH2A2, MAF1, MAGI3, MANBA, MAP1LC3C, MAP3K20, MAP3K21, MAP3K7CL, MAP4, MAP7D1, MAP7D3, MAPK4, MAPK6, MAPK9, MAPKAP1, MARF1, MARK1, MARK4, MARVELD3, MATCAP2, MBD5, MBNL1, MCAM, MCM6, MCPH1, MDH1, MDH2, ME2, MECP2, MED1, MED14, MED8, MEGF9, MELK, METAP1, METAP2, METTL24, METTL25, MFF, MFN2, MGA, MGRN1, MICAL3, MICU1, MID2, MIMS2, MKI67, MKRN1, MLH1, MLLT11, MLXIP, MND1, MNT, MPP2, MPP7, MRGPRD, MRGPRF, MRPL19, MRPL33, MRPL36, MRPL37, MRPL44, MRPS2, MRPS35, MRTFA, MSH3, MSH6, MSRB3, MTA3, MTDH, MTFR1L, MTHFS, MTLN, MTMR12, MTMR8, MTNAP1, MTPN, MTSS2, MTTP, MTURN, MUC13, MUC5AC, MUSK, MUSTN1, MXRA5, MYBL2, MYH11, MYH14, MYL9, MYLK, MYLK2, MYO18B, MYO3A, MYO9A, MYOC, MYOM1, MYOM2, MYRFL, N4BP1, NAA30, NAALADL2, NACC2, NAF1, NAP1L4, NAP1L5, NATD1, NBAS, NBPF1, NBR1, NCAPG, NCAPH, NCKAP1, NCOA1, NCOA4, NCOA6, NCOR1, NCS1, NDN, NDP, NDUFA12, NDUFAF4, NDUFB8, NDUFS1, NECTIN1, NECTIN3, NEDD4, NEK1, NEK6, NEK7, NEURL3, NF1, NFE2L1, NFIA, NFIL3, NFIX, NGRN, NIBAN1, NIN, NIPA1, NIPSNAP2, NKAPD1, NKIRAS1, NKRF, NLGN1, NME7, NNT, NOA1, NOD2, NOTCH3, NPIPA8, NPTX1, NPTXR, NR3C1, NR4A3, NRBP1, NRDC, NRDE2, NRIP3, NSD1, NSFL1C, NSMCE3, NSRP1, NT5C1A, NT5C2, NTN1, NTN4, NUB1, NUCB2, NUDT10, NUF2, NUP153, NUP98, NUSAP1, NXN, NXPH4, NXT1, NYAP2, OAT, OGDH, OIP5, OLA1, OLR1, OOEP, OPA1, OPRL1, OR2B6, OR51E2, OSBP, OSBPL11, OSBPL6, OSGIN2, OSR1, OTUD7B, OXCT1, OXSM, P2RX1, P3H2, P4HA1, P4HA3, PABIR1, PABPC1, PACSIN3, PAF1, PAIP1, PAIP2, PAK1, PAK5, PALLD, PALS1, PANK1, PANK2, PAPSS1, PARD3, PARP1, PARP8, PARVA, PBRM1, PBX1, PBXIP1, PCBD1, PCBP1, PCCA, PCCB, PCDHB11, PCDHGB5, PCDHGB7, PCIF1, PCLAF, PCM1, PCNX1, PCYOX1, PDCD2L, PDE1C, PDE4D, PDE5A, PDHA1, PDHX, PDIA6, PDK2, PDK3, PDLIM3, PDZD2, PDZD8, PDZRN3, PEG10, PELP1, PEX13, PEX19, PEX5, PFDN2, PFKM, PGF, PGK1, PGM1, PGM5, PGPEP1L, PGR, PHACTR1, PHAX, PHF12, PHF3, PHLDB2, PHLPP1, PHPT1, PI15, PIK3AP1, PIK3CA, PIK3CB, PIMREG, PINK1, PIP4K2C, PIP5K1B, PIP5K1C, PKM, PKMYT1, PLA2G12A, PLA2G1B, PLAA, PLAAT1, PLAGL2, PLAU, PLAUR, PLCB1, PLD1, PLEK, PLEKHA5, PLEKHG3, PLEKHO1, PLIN3, PLOD2, PNCK, PNLIPRP1, POFUT4, POLA1, POLE3, POLR1D, POLR1F, POLR2B, POLR2M, POM121L2, POPDC1, POPDC3, POTEE, POTEF, POTEJ, POU5F2, PPARA, PPDPF, PPM1L, PPP1CC, PPP1R10, PPP1R11, PPP1R12B, PPP1R15B, PPP1R1A, PPP1R26, PPP1R3C, PPP1R3D, PPP1R9A, PPP2CA, PPP2R3A, PPP2R5C, PPP3CB, PPT1, PRCC, PRDM4, PRDM6, PRDX3, PRICKLE1, PRIM2, PRIMA1, PRKAB2, PRKACA, PRKACB, PRKAR2A, PRKCA, PRKCB, PRKD3, PRKN, PRKRA, PRMT2, PRMT2IP, PROM1, PRRT1, PRSS2, PRSS23, PRUNE1, PRUNE2, PSMB2, PSMB5, PSMB6, PSMC1, PSMD10, PSMD2, PSMD4, PSMD6, PSMF1, PTCHD1, PTGS2, PTP4A1, PTPN11, PTPN21, PTPRK, PTPRT, PUM1, PUM2, PVALB, PYGB, PYGL, PYGO1, QPCT, QSOX1, QTMAN, RAB10, RAB12, RAB15, RAB20, RAB23, RAB25, RAB30, RAB3A, RAB3B, RAB3D, RAB42, RAB4A, RAB5B, RAB6B, RABEP1, RABGAP1, RAC1, RAD23A, RAD23B, RAF1, RAI14, RALBP1, RANBP17, RANBP3, RAP1A, RAP1B, RAPGEF1, RARA, RASL12, RASSF3, RBBP7, RBBP9, RBFA, RBM15, RBM18, RBM24, RBM27, RBM41, RBPMS2, RBSN, RDH14, RDX, REG1A, RERE, RFFL, RGS19, RGS5, RHBDD1, RHOQ, RHOT1, RIMS3, RIPK2, RMND5A, RMND5B, RNF10, RNF111, RNF121, RNF123, RNF128, RNF139, RNF14, RNF145, RNF150, RNF167, RNF169, RNF180, RNF19B, RNF20, RNF214, RNF216, RNF38, RNF5, ROCK2, ROR1, RPA1, RPRD2, RPS26, RPS6KC1, RRM1, RRM2, RRM2B, RSBN1L, RSF1, RSU1, RTCB, RTF1, RTF2, RTL6, RTN3, RUBCNL, RUNDC1, RYR2, S1PR3, SACS, SALL2, SAMD5, SAP130, SAP18, SARNP, SATB1, SCAF1, SCAMP1, SCAPER, SCCPDH, SCG5, SCMH1, SCUBE3, SDC2, SDHA, SDHC, SDK2, SEC23A, SEC24D, SEC62, SEPTIN10, SEPTIN6, SEPTIN7, SEPTIN8, SEPTIN9, SERAC1, SERBP1, SERPINA1, SERPINE2, SERPINI1, SERTM1, SETD1A, SETD2, SETD3, SETD7, SFMBT1, SFXN3, SGCB, SGCG, SGF29, SGMS1, SGO1, SGSM1, SH3BGR, SH3BGRL, SH3BP4, SH3GL3, SH3GLB1, SH3PXD2A, SHMT2, SHROOM3, SIAH1, SIAH2, SIK3, SIN3A, SIRT1, SIX2, SKAP2, SLAIN1, SLC16A4, SLC25A12, SLC25A23, SLC25A51, SLC2A1, SLC38A3, SLC41A1, SLC44A5, SLC47A1, SLC51B, SLC6A17, SLC6A4, SLC6A6, SLC7A6OS, SLC8A2, SLC9A2, SLIT2, SLMAP, SMAD4, SMAD7, SMAD9, SMAP1, SMARCA1, SMARCA2, SMARCAL1, SMARCC1, SMARCE1, SMG6, SMIM10L1, SMIM26, SMIM32, SMS, SMTN, SMU1, SNAP91, SNAPC3, SNRPD3, SNX12, SNX15, SNX16, SNX2, SNX20, SNX3, SNX9, SOBP, SOCS6, SORBS1, SORBS2, SOST, SOWAHC, SP2, SP5, SPARCL1, SPART, SPATA2, SPATA31G1, SPIN1, SPIRE1, SPOP, SPRED3, SPSB1, SPSB4, SPTY2D1, SQOR, SQSTM1, SRL, SRP68, SRRD, SSBP2, SSC5D, SST, SSX2IP, ST13, ST3GAL3, STAG1, STAG2, STARD13, STARD7, STAU1, STBD1, STK24, STK26, STK3, STK40, STMN1, STRA6, STRBP, STRN3, STS, STX17, STYXL2, SUCLA2, SUCLG2, SULF1, SUSD4, SVIL, SYDE2, SYNC, SYNE1, SYNJ2BP, SYNM, SYNPO2, SYPL2, SYS1, SYT16, SYT9, TACC2, TAF2, TAF3, TAF5L, TAF6, TAPT1, TAX1BP1, TBC1D25, TBL1X, TBX18, TC2N, TCAF1, TCAP, TCEA1, TCEAL5, TCEAL7, TCF12, TCP11, TDP2, TDRD3, TDRD7, TDRKH, TEAD2, TES, TFF1, TGFBRAP1, TGIF2, TGM2, TGM7, TGOLN2, THAP11, THRB, THSD4, TIMCC, TLK2, TMCC2, TMCO4, TMEFF1, TMEM102, TMEM11, TMEM131, TMEM18, TMEM183A, TMEM184C, TMEM245, TMEM252, TMEM43, TMEM51, TMEM61, TMLHE, TMOD1, TMPPE, TMSB15A, TMX4, TNFRSF11B, TNFSF15, TNPO3, TNRC18, TNS1, TOB1, TOMM70, TOP2B, TOPORS, TOR1AIP1, TOX4, TP53BP2, TP63, TPI1, TRAK1, TRAPPC9, TRARG1, TREM2, TRH, TRIM26, TRIM28, TRIM33, TRIM4, TRIM62, TRIM69, TROAP, TRPA1, TRPS1, TRPV2, TSEN34, TSHZ3, TSPAN12, TSPAN2, TSPYL1, TSR1, TSTD2, TTI2, TTK, TTLL11, TTPA, TTYH3, TUBA1B, TUBB, TUBB2B, TXNDC2, TXNL1, TYW2, TYW3, UBA2, UBAP1, UBB, UBE2C, UBE2G1, UBE2L3, UBE2M, UBE2R2, UBE2V2, UBE3A, UBE4A, UBL3, UBP1, UBQLN1, UBQLN2, UBR3, ULK2, UNC5C, UPF2, UPK1B, UPK3A, UQCRC1, UQCRC2, UQCRFS1, URI1, USF3, USP10, USP2, USP25, USP27X, USP28, USP30, USP34, USP37, USP38, USP47, USP5, USP8, USP9X, UTP11, UTS2B, UVRAG, VAMP7, VANGL1, VANGL2, VASH1, VCAN, VCF1, VDAC2, VDAC3, VDR, VEZF1, VEZT, VIRMA, VLDLR, VPS11, VPS13D, VPS29, VPS35, VPS35L, VPS37A, VPS45, VRK2, VSTM2A, VSTM4, VTI1B, VWA5B2, WAC, WBP11, WDR20, WDR44, WDR47, WDR48, WDR7, WDR72, WDR82, WDTC1, WIPF1, WLS, WNK1, WWP1, WWTR1, XK, XPO7, XRCC4, XRCC6, YBX1, YBX3, YME1L1, YPEL5, YTHDF3, YY1, YY1AP1, ZBED3, ZBTB11, ZBTB2, ZBTB38, ZBTB4, ZBTB7C, ZC3H12C, ZC3H13, ZCCHC24, ZCCHC3, ZDHHC20, ZDHHC4, ZEB1, ZEB2, ZER1, ZFAND1, ZFAND3, ZFHX3, ZFP1, ZFP57, ZFP64, ZFPM2, ZFR, ZFX, ZFYVE9, ZHX1, ZHX2, ZKSCAN5, ZMYND11, ZNF134, ZNF143, ZNF148, ZNF184, ZNF185, ZNF189, ZNF229, ZNF235, ZNF250, ZNF277, ZNF304, ZNF317, ZNF318, ZNF331, ZNF34, ZNF350, ZNF395, ZNF398, ZNF407, ZNF41, ZNF410, ZNF460, ZNF510, ZNF561, ZNF567, ZNF570, ZNF574, ZNF614, ZNF615, ZNF620, ZNF625, ZNF644, ZNF649, ZNF664, ZNF71, ZNF713, ZNF777, ZNF829, ZNF93, ZNRF3, ZRANB1, ZSCAN12, ZSCAN25, ZSCAN31, ZSWIM5, ZXDA, ZYG11B, ZYX

Column: ACEL-23-e14264-s001.xlsx-Table_S8-Table_S8_Intersection_of_VageGenes_and_adDEGs_in_both_males_and_females
Genes (17): ACVRL1, ARAP2, ARL4A, ATG12, CCDC146, FXYD5, GGT5, MID1, PAXBP1, PPIB, PRKD2, RFX3, SLC38A2, SMIM3, STARD3, ZNF266, ZNF608

Column: ACEL-23-e14264-s001.xlsx-Table_S8-Unnamed_1
Genes (22): AKAP11, ATXN1, COL4A1, COL4A2, FBXO21, FOXN3, LMBR1, MBD5, MICAL3, NR3C1, PHLPP1, PIK3CA, PLCB1, SGMS1, SSBP2, STK24, THSD4, TNRC18, TNS1, TOP2B, ZFAND1, ZFPM2

Column: ACEL-23-e14264-s001.xlsx-Table_S8-Unnamed_2
Genes (16): GAPDH, HPS3, LITAF, NEDD4, NSRP1, PAPSS1, PDHX, PDIA6, PLAUR, RNF19B, SEC62, SORBS2, TGM2, WWP1, YBX3, ZNF407

Column: ACEL-23-e14264-s001.xlsx-Table_S8-Unnamed_3
Genes (14): ARHGEF28, CCND3, GPCPD1, KHDRBS2, MCF2L, MYO15B, NEDD4L, PCDH9, PDGFB, SLC38A6, TMEM132C, TMEM44, USP53, XPO1

Column: ACEL-23-e14264-s001.xlsx-Table_S8-Unnamed_4
Genes (19): ADM, CD99, CP, DDIT4, FAM3C, HELZ2, HIC1, HIF1A, INPP5D, IQSEC1, LAMA5, MAPK8IP3, PALD1, PCF11, POFUT4, RAPGEF5, SGPP2, SOCS3, ZDHHC14

Column: ACEL-23-e14264-s001.xlsx-Table_S8-Unnamed_5
Genes (22): AATF, DYNC1H1, FBXO34, FOXP1, GPBP1, KIF1B, KLHDC10, LAMA4, LMCD1, LMO2, MAP1B, MARF1, MFHAS1, NFIA, PGM5, SEC23A, SGMS1, SLC25A12, USP25, USP54, VEZT, ZNRF3

Column: ACEL-23-e14264-s001.xlsx-Table_S8-Unnamed_6
Genes (26): AKAP12, CDC42EP2, CSNK1A1, DCAF7, DNAJC21, EIF2S2, FAM222B, GLYR1, HNRNPF, IRF2, KPNA4, LRRFIP1, MAGI1, PITPNC1, PRDX6, RNF169, RNF19B, SASH1, SDCBP, SERBP1, SIK3, SNW1, TGM2, TNS1, USP34, USP37

Column: ACEL-23-e14264-s001.xlsx-Table_S8-Unnamed_7
Genes (19): ANKRD44, ARHGAP18, ATP1B1, CCDC68, CLASP2, CTNND2, FRMD4B, GBP4, IFI44L, LY6E, NLRP1, NME3, PARP14, PCDH9, RUFY3, SPOCK3, SYCP2, TBC1D32, ZNF385B

Column: ACEL-23-e14264-s001.xlsx-Table_S12-Table_S12_GWAS_Loci_For_AD_genes
Genes (108): ABCA1, ABCA7, ABI3, ACE, ADAM10, ADAM17, ADAMTS1, ADAMTS4, AGRN, ALPK2, ANK3, ANKH, APH1B, APOE, APP, BCKDK, BIN1, BLNK, CASS4, CCDC6, CD2AP, CD33, CELF1, CLNK, CLU, CNTNAP2, COX7C, CR1, CTSB, CTSH, DOC2A, DSG2, ECHDC3, EED, EPDR1, EPHA1, FERMT2, FOXF1, GRN, HAVCR2, HESX1, HLA-DQA1, HLA-DRB1, HLA-DRB5, HS3ST1, HS3ST5, ICA1, IDUA, IL34, INPP5D, JAZF1, KAT8, KLF16, LILRB2, MADD, MAF, MEF2C, MINDY2, MME, MS4A2, MS4A4A, MS4A6A, MS4A6E, MYO15A, NCK2, NME8, NTN5, NYAP1, PICALM, PILRA, PLCG2, PLEKHA1, PRDM7, PRKD3, PTK2B, RABEP1, RASGEF1C, RBCK1, RHOH, RIN3, SCIMP, SEC61G, SHARPIN, SIGLEC11, SLC24A4, SLC2A4RG, SNX1, SORL1, SPDYE3, SPI1, SPMIP7, SPPL2A, SPRED2, TMEM106B, TMEM163, TNIP1, TPCN1, TREM2, TREML2, TSPAN14, TSPOAP1, UMAD1, UNC5CL, USP6NL, WDR12, WDR81, WNT3, ZCWPW1
